Source: Rummagene, which extracts columns of genes from supplementary tables. Genes are given as human symbols even where the study used another organism, and not in the table's order.

Genes (7): C3, C2, CP, C7, C4A, C5, C6
Column: mgen-9-1111-s003.xlsx-Summary_AMRFinder_report-Unnamed_5
Caption: Supplementary material 3  Click here for additional data file

Paper: PMC10711313
